Paper: PMC10052551
Source: Rummagene, which extracts columns of genes from supplementary tables. Genes are given as human symbols even where the study used another organism, and not in the table's order.

Column: metabolites-13-00339.nxml--Tumor
Caption: association with cancer (Figure 8). The information of the candidate NPCDs is listed in **Table 4**  Number of samples of NPCD mutant/nonmutant group and median of abnormal cell proliferation level of sample groupsBRCATBX3MAP2K4BLCAESF2ASXL2ESCACOL9A3PTCH1LUADATP6V0BMRPS12LIHCDYNC1H1NID2LUSCEXOSC3KRR1STADACTN2KIAA1429SKCMPEG3EPHA3
Genes (14): ACTN2, ASXL2, ATP6V1G1, DYNC1H1, EPHA3, KRR1, MAP2K4, MRPS12, NID2, PEG3, PTCH1, RIT1, UTP3, VIRMA

Column: metabolites-13-00339.nxml--Tumor_Type
Genes (15): ACTN2, ASXL2, ATP6V0B, COL9A3, DYNC1H1, EPHA3, EXOSC3, KRR1, MAP2K4, MRPS12, NID2, PEG3, PTCH1, TBX3, VIRMA
